Paper: PMC7032064
Source: Rummagene, which extracts columns of genes from supplementary tables. Genes are given as human symbols even where the study used another organism, and not in the table's order.

Column: v1.xml-Table_2-JGI9_ID
Genes (17): SGPP1 EP300 NR2C2AP FAM220A CISD1 GPR161 H2AC21 SERPINH1 FKBP9 EOMES ZNF451 ST3GAL4 TPX2 RIPPLY2 MIEN1 ACVR1 APOC1

Column: v1.xml-Table_3-JGI9_ID
Genes (7): DAPK2 CRYGB PLSCR3 SFRP2 ZCCHC3 DEGS2 TBX3

Column: v1.xml-Table_4-JGI9_ID
Genes (8): MCIDAS ACAA2 CEBPD FOXJ1 ATP6V1A UBP1 CAPN8 FOXI1
